Paper: PMC3599331
Source: Rummagene, which extracts columns of genes from supplementary tables. Genes are given as human symbols even where the study used another organism, and not in the table's order.

Column: 1471-2156-14-18-S5.xlsx-Sheet1-Unnamed_1
Caption: Gene targets for human and murine miR133a were predicted using TargetScan Custom (v**5**)  Additional file 5: Table S5TargetScan outputs for human miR-133a-3p and miR-133a-5p (from Figure 2C) that were used as inputs for Ingenuity Pathway Analysis  Click here for file
Genes (396): ABCA3, ABCC9, ABL2, ACAN, ACAT2, ACSL4, ACVR1B, ADCY6, ADCYAP1, ADORA1, ADPRS, AFAP1, AFAP1L2, AGBL5, AGK, AGRP, ALDH5A1, ANGPTL4, ANKRD12, ANKRD28, ANKRD46, ANKRD52, APPL2, AQP1, AREL1, ARFIP2, ARHGAP12, ARHGDIA, ARHGEF2, ASH1L, ATG14, ATOH8, AZIN1, BACH1, BAHD1, BAZ2A, BCL2L1, BCL2L2, BCL3, BCORL1, BEST3, BICC1, BRD4, BTBD3, CACNG4, CACUL1, CALM1, CALML4, CAMKK2, CAND1, CAPN15, CAPN5, CASC3, CAV2, CCDC117, CCL22, CD300LB, CD34, CD47, CDC42, CDIP1, CDK13, CDR2L, CELF4, CELF6, CERS2, CGGBP1, CHD3, CHTF8, CLTA, CLTC, CMPK1, CNNM4, CNOT1, CNP, COL5A3, COL6A3, CORO1B, CORO1C, CPNE3, CREB5, CREBZF, CRK, CRTAM, CSF2, CSRNP2, CTBP2, CTNND1, CYLD, DAAM2, DAPK2, DCAKD, DCLRE1A, DDX3X, DDX3Y, DENND11, DLG5, DLST, DNAAF9, DNAL1, DNM2, DOCK8, DOLPP1, DOT1L, DYNLT2, EDEM1, EDEM3, EEF1AKMT3, EFEMP1, EIF5A, ELAVL1, ELF2, ENPEP, ENTPD7, ENTR1, EPHA7, EPS15, FAM117B, FAM13A, FAM43B, FBXL2, FGF1, FGFR1, FHIP2A, FKBP2, FKBP5, FLOT2, FOSL2, FOXC1, FOXL2, FOXP4, FRS2, FURIN, GABARAPL1, GAPVD1, GCH1, GDI2, GLI3, GNAI3, GPM6A, GRIK3, GRM5, GXYLT1, GZF1, HIC2, HPCAL4, HS2ST1, HSPA13, IFIT2, IGF1R, INSR, IP6K1, KAT2A, KCNA1, KCNMB2, KCTD15, KCTD20, KHNYN, KIF3C, KLHL42, KLHL9, KMT5A, KPNA6, KYAT3, LAMB3, LANCL2, LARP6, LASP1, LDLRAP1, LHFPL6, LHX5, LPGAT1, LPIN2, LUZP1, LYPLA1, MAML1, MAML3, MARCHF9, MARF1, MCL1, MECOM, MED12L, MEIS1, MEIS2, MIDEAS, MIGA2, MINK1, MLH3, MLLT3, MLXIP, MMP14, MMP15, MOB1B, MRC2, MSN, MTCL2, MYCBP2, MYH9, MYRF, NAA40, NCKAP5L, NCOA5, NDRG1, NECAP2, NELFA, NFAT5, NHERF4, NIPA1, NIPA2, NKX2-2, NNAT, NPTX1, NTRK3, NUMA1, NUP153, NUP160, ODC1, OSBPL8, OTX1, PAN3, PAPPA, PAPSS1, PDE8B, PEAK1, PEX5L, PFAS, PFKFB3, PI4K2B, PITPNB, PITPNM2, PITX3, PLAGL2, PLK3, PML, POU4F1, PPP1R9B, PPP2CA, PPP2CB, PPP2R5D, PPP4R3A, PPP4R3B, PRDM16, PRELID3B, PREX1, PRRT2, PRRX1, PTBP1, PTBP2, PTBP3, PTH1R, PTPRD, PTPRK, PTPRO, PTPRZ1, PURB, QKI, RAB14, RAB3IP, RAG1, RANBP2, RAP1GAP2, RAP2C, RAPGEF6, RAPH1, RASGRP3, RAVER1, RB1CC1, RBBP4, RBMX, RBMXL2, RBPJ, RCE1, RCL1, RFC1, RIMS1, RNF126, RNF44, RRP15, RTN4RL1, SACM1L, SASH1, SCN1A, SCN2B, SEC24A, SEC61B, SENP1, SEPTIN8, SFXN2, SFXN5, SGK1, SGMS2, SGTB, SHISA5, SIMC1, SIRAL2, SLAIN2, SLC19A2, SLC1A2, SLC25A25, SLC2A12, SLC30A7, SLC41A1, SLC4A8, SLC50A1, SLC6A1, SLC7A8, SMARCD1, SMPD3, SNRK, SNX1, SNX18, SNX30, SNX33, SOBP, SOCS5, SOX11, SOX13, SOX4, SP3, SPECC1, SREK1, SRGAP2, SRPK1, SRRM4, SRSF2, ST13, STK3, STOM, STX1A, STX5, SUPT16H, SV2A, SVOP, SYNPO2L, SYT1, SYT2, TAGLN2, TBPL1, TCF7, TENT5A, TFAP2D, TFE3, TGFBR1, TGIF2, THRAP3, THUMPD3, TIMM17A, TIMM8A, TK2, TMEM121B, TMEM128, TMEM167A, TMEM220, TNK2, TNNI1, TPI1, TRAM1, TRAM2, TRHDE, TRIM56, TSEN15, TTBK1, TTYH3, TXLNA, UBA2, UBE2Q1, UNC13A, UNK, USF3, USP20, USP32, USP6, VAMP2, VAPB, VAT1, VAV3, VCP, VKORC1, VPS54, WASF2, WIPI2, XIRP1, XPO4, YES1, YPEL2, ZBTB35, ZBTB7B, ZC3H10, ZC3H11A, ZHX3, ZNF280C, ZNF354A, ZNF362, ZNF385A, ZNF436, ZNF740

Column: 1471-2156-14-18-S5.xlsx-Sheet1-Unnamed_2
Genes (495): AAK1, ABCA2, ABCC1, ABCG4, ABL2, ACAT2, ACTR1A, ADAMTS19, ADAMTS5, ADCY6, ADCYAP1, ADPRS, AFAP1, AFTPH, AGK, AGO1, AGRP, AIF1L, AK2, ALDH5A1, ANK2, ANKRD12, ANKRD28, ANKRD46, ANKRD52, AP1AR, AP2M1, APPL2, AQP1, ARFIP2, ARHGAP12, ARHGAP24, ARHGDIA, ARL3, ARPC5, ARPP21, ARSJ, ASB1, ASH1L, ATG14, ATOX1, ATP6AP2, ATP7B, ATRX, B3GALNT1, BAZ2A, BCL11A, BCL2L1, BCL2L2, BCORL1, BHLHE41, BICC1, BRD4, BSDC1, BTBD3, C11orf58, C1QL1, C2orf69, CACUL1, CALM1, CAP1, CAPN15, CAPN5, CASC3, CCDC117, CCN2, CD47, CDCA8, CDIP1, CDK13, CDK5R1, CELF4, CELF6, CERS2, CHD2, CILK1, CKAP4, CLCN6, CLTA, CMPK1, CMTM6, CNN2, CNNM2, CNNM4, CNOT1, CNP, COL1A1, COL5A3, CORO1C, CPNE3, CREB5, CRK, CRTAM, CSNK1G1, CSNK1G3, CSRNP1, CTBP2, CUX2, CYLD, DBNL, DCLRE1A, DCP1A, DCUN1D4, DDX3X, DENND11, DIAPH2, DLGAP3, DNAAF9, DNAJB1, DOLPP1, DOT1L, DSTYK, DUSP5, DYNC1LI2, E2F7, EDEM1, EEF1A1, EEF1AKMT3, EFNA4, EGFR, EIF4A1, ELAVL1, ELF2, ELF3, ELMO1, ENC1, ENPEP, EPB41, EPHA7, EPHB4, EPS15, ESYT1, ESYT2, EXD2, EYA1, EYA4, FAF2, FAM117B, FAM13A, FAM199X, FAM43B, FARP1, FBN1, FBN2, FBXL19, FBXL2, FBXW11, FGF1, FGFR1, FHIP2A, FOXC1, FOXG1, FOXK2, FOXL2, FOXN3, FOXP1, FOXP4, FOXQ1, FSCN1, FTL, FURIN, GABARAPL1, GABBR2, GALNT16, GAS2, GCH1, GCLC, GDI1, GDI2, GID8, GLRA2, GLS, GNB4, GPM6A, GRM5, GRM7, GXYLT1, GZF1, HAUS2, HIC2, HIVEP2, HLF, HLTF, HOXA9, HOXD1, HS2ST1, ID4, IDH1, IFIT2, IGF1R, INSR, IQGAP2, IRF2, JAZF1, JUP, KCNA1, KCNJ12, KCTD15, KCTD20, KDM7A, KIAA0232, KIAA1549, KIF21A, KIF3C, KLHL42, KLHL9, KMT2C, KPNA6, KYAT3, LAMB3, LANCL2, LARP1, LARP6, LASP1, LDLRAP1, LETMD1, LHFPL6, LHX5, LIN28B, LIN7C, LOXL4, LPGAT1, LRRC2, LRRC7, LRRFIP1, LTBP1, LZTS2, MAEA, MAFG, MAML1, MAML3, MAN1A2, MAP3K3, MARF1, MCL1, MECOM, MECP2, MED12L, MEIS1, MEIS2, MIGA1, MINAR1, MLLT3, MLXIP, MMP14, MMP15, MRC2, MRGBP, MRTFB, MSN, MTMR4, MTX3, MYH9, MYO9B, MYRF, NAA40, NAGS, NCAM2, NCKAP5L, NDRG1, NEBL, NFAT5, NFIB, NHSL3, NIPA1, NIPA2, NKX2-2, NLE1, NMT1, NRIP3, NUP153, NUP160, NUS1, PAN3, PARD6G, PCLO, PDE8B, PDIK1L, PEAK1, PEX5L, PFAS, PFKFB3, PFN2, PGAP1, PHTF2, PIK3C2A, PIKFYVE, PIP4K2B, PITPNB, PITPNM2, PKNOX1, PLXNA2, PML, POU4F1, PPFIA3, PPM1H, PPP1R9B, PPP2CA, PPP2CB, PPP2R2D, PPP2R5D, PPP2R5E, PPP6R3, PRDM1, PRDM16, PRELID3B, PREX1, PRKAB1, PRRT2, PRRX1, PSD3, PTBP1, PTBP2, PTBP3, PTH1R, PTPA, PTPRD, PTPRK, PTPRO, PTPRT, PTPRZ1, PURB, PWWP2B, QKI, RAB30, RAB34, RAB5C, RALGAPB, RAP2C, RAPH1, RARB, RAVER1, RB1CC1, RBM23, RBMX, RBMXL2, RBPJ, RCE1, RCL1, RFFL, RICTOR, RIMS1, RRP15, RTN4RL1, SACM1L, SCN2B, SCOC, SEC61B, SF3B4, SFXN2, SFXN5, SGCD, SGK1, SGMS2, SGPP1, SGSM1, SGTB, SH3PXD2B, SHISA5, SIMC1, SIRT1, SIX5, SLC25A36, SLC25A39, SLC27A4, SLC30A7, SLC39A1, SLC41A1, SLC4A8, SLC50A1, SLC6A1, SLC6A6, SLC7A2, SLC7A8, SLC8A2, SMARCD1, SMIM14, SMPD4, SNRK, SNX1, SNX15, SNX30, SOBP, SORBS3, SOX4, SP1, SP3, SPOPL, SPRN, SPRY4, SPTBN1, SPTLC2, SPTSSA, SPTY2D1, SRGAP3, STARD13, STIMATE, STOM, STX5, STXBP6, SUPT16H, SV2A, SVOP, SYAP1, SYNPO2L, SYT1, SYT2, SYT9, TAFA5, TAGLN2, TBL1X, TBPL1, TEAD1, TENT4B, TENT5A, TENT5C, TET3, TFAP2D, TFE3, TGFBR1, TGOLN2, THNSL1, THRAP3, TIMM17A, TLCD3A, TM9SF3, TMEM121B, TMEM123, TMEM128, TMEM167A, TMEM170B, TMEM200B, TMEM220, TNFRSF10B, TNRC6B, TPM4, TRAM2, TRHDE, TRIM55, TRIM56, TTPAL, TTYH3, TUBB1, TULP4, TXLNA, TXNDC5, UBA2, UBE2Q1, UBE2Z, UBFD1, UBXN7, UNC13A, UNK, UNKL, USP32, USP6, VAMP2, VAMP3, VAPB, VAT1, VIRMA, VKORC1, VPS54, WASF2, WIPF2, WNT4, XIRP1, XPO1, XPO4, XXYLT1, XYLT1, YES1, YPEL2, ZBTB10, ZBTB35, ZBTB38, ZBTB4, ZBTB7B, ZC3H11A, ZC3H14, ZC3H7A, ZHX1, ZHX3, ZIC3, ZNF217, ZNF280C, ZNF354A, ZNF362, ZNF385A, ZNF395, ZNF436, ZNF664, ZNF710, ZNF740, ZNRF3

Column: 1471-2156-14-18-S5.xlsx-Sheet1-Unnamed_3
Genes (324): ACVR2A, ACVR2B, ADAMTS5, ADCY1, AEBP2, AFF1, AGO1, AGO4, AHCYL2, AKAP11, AKAP5, AMMECR1, ANK1, ANKRD13A, ANKRD13B, ANKRD28, ANKRD54, AP1G2, AREL1, ARFGEF2, ARHGEF3, ARL5B, ARNT2, ARRB1, ARRDC3, ATG3, ATG4A, ATP11C, ATP1A2, ATP6V1A, ATP7B, ATP8A1, BAZ1B, BAZ2B, BLCAP, BLTP3A, CALN1, CASP3, CBX2, CCDC88A, CCND3, CDK12, CEP44, CHST10, CLN5, CLNS1A, CLOCK, CLVS1, CNOT8, COQ9, CORIN, CREBZF, CTDSPL2, CUL5, DACH1, DCP1A, DCUN1D4, DDX3X, DDX3Y, DEK, DENND1A, DENND6A, DESI2, DHTKD1, DIP2C, DLG3, DMXL2, DTX4, EBF1, EBF2, EDC3, EFR3A, EID1, EIF3J, EIF4EBP1, ELAVL1, ELF2, ELL2, ELMOD3, ELOF1, EN2, EPB41, EPHA8, ERBB4, ERI1, ESR1, ESRRG, FAM219B, FBXO36, FEM1C, FERMT2, FOSL2, FOXP4, FRS2, FYCO1, GATAD2A, GATAD2B, GDF6, GID4, GJC1, GPATCH8, GPHN, GRID1, GRSF1, H2AX, H3-3B, H6PD, HDAC4, HECTD2, HIF1A, HIF1AN, HMGXB4, HTRA2, IER5L, IGF2BP1, IGFBP2, IKZF1, INA, ING1, IPO8, IQSEC1, ISOC1, JARID2, JAZF1, JOSD1, KANK1, KCNJ1, KCNMA1, KDM5C, KDM7A, KIF26A, KLF11, KLF12, KLHL18, KMT5B, LAPTM4A, LIMCH1, LIMK1, LMO3, LRATD1, LRRTM4, LSM14A, LYPLA1, MAP2K3, MAPK6, MAPRE1, MARCKS, MGAT5B, MIEF2, MIER2, MIMS2, MINDY2, MKLN1, NBR1, NCBP3, NDST2, NEUROD1, NFAT5, NFIB, NLGN2, NMT1, NMT2, NOVA1, NR1D2, NR3C1, NSFL1C, NSMF, NTRK2, NUTF2, PAPPA, PCDH9, PCGF3, PCNX1, PDE7B, PDIK1L, PDK1, PDLIM5, PEX19, PHF2, PHF21A, PHF5A, PIK3R1, PLEKHM1, PLLP, PLXNA4, POPDC1, PPARD, PPARGC1A, PPFIBP1, PPIP5K1, PPP2R2C, PPP6R3, PPT1, PRPF40A, PSD2, PSEN1, PTBP3, PTGFRN, PTK2, PTP4A2, PTPN11, RAB22A, RAB3GAP1, RABL2A, RALGPS1, RALY, RAP1GAP2, RARA, RB1CC1, RBBP4, RBM27, RCAN2, RCOR3, RELN, RHBDD1, RHOC, RIMS4, RMND5A, RNF144A, RNF19A, RNF38, ROCK2, RPRD1B, SAMD12, SCN1A, SCRN1, SELENOI, SENP1, SENP7, SEPTIN11, SERTAD4, SEZ6L2, SFSWAP, SGTA, SH2B3, SH3GL2, SH3GLB1, SHANK2, SHROOM4, SIM1, SIM2, SIRT1, SLC16A2, SLC23A2, SLC25A44, SLC35F1, SLC36A2, SLC39A11, SLC4A8, SLX4, SMAD2, SNAP25, SNCB, SNX30, SNX33, SOCS5, SOCS6, SOX5, SPEG, SPTB, SRGAP3, SRRM4, SRSF6, ST8SIA4, STAG1, STRBP, SULF1, SV2A, TAOK1, TCEAL3, TCEAL5, TCEAL6, TCEAL8, TCF12, TCF4, TENT4A, TENT4B, THAP11, THRB, TJP1, TMED5, TMEM144, TMEM245, TMTC4, TNFSF4, TNRC6B, TOX, TP53INP2, TRPS1, TSHZ3, TTLL12, TULP4, UBE2R2, UBP1, UNC5D, USP47, VANGL1, VDAC2, VEZF1, VIM, VSIR, VSTM2L, VSTM4, WDR45B, WDR55, WWC1, XRN1, YIPF5, YPEL4, ZBTB8A, ZC3H6, ZCCHC14, ZER1, ZFP36L2, ZFPM2, ZNF275, ZNF292, ZNF385A, ZNF607, ZNF609, ZNF704, ZNF746, ZNFX1, ZRANB1
